Paper: PMC7893037
Gene lists read by software from the paper's tables and supplementary files (Rummagene). Names were converted to human gene symbols, whatever the organism studied; row order is not kept.

Column: 41598_2021_Article_83595.nxml--Gene_name
Caption: also higher than the control. Indeed, for the human SARS-CoV-2 virus, 8 out of **1**  Human genes shared among the clusters of the three coronaviruses SARS-CoV-2, SARS and MERSAGTR2TMEM212CALCRLCOL6A5FMO2FAM216BOVCH1DNAH12ROS1CXCL10MMP13SCN7ARP1SLC6A14ABCA13LRRK2
Genes (16): ABCA13 AGTR2 CALCRL COL6A5 CXCL10 DNAH12 FAM216B FMO2 LRRK2 MMP13 OVCH1 ROS1 RP1 SCN7A SLC6A14 TMEM212

Column: 41598_2021_83595_MOESM1_ESM.xlsx-SARs-Cov-2_Clusters-Unnamed_2
Caption: of β-coronavirus were downloaded from the NCBI (https://www.ncbi.nlm.nih.gov/labs/virus/vssi/#/) including the reference genomes of MERS (NC_0**1**)  Supplementary Information 1
Genes (22): ABCA13 AGTR2 CALCRL CDC20B COL6A5 CXCL10 DCSTAMP DNAH12 FAM216B FMO2 IFNG LRRK2 MMP13 OVCH1 ROS1 RP1 SCN7A SLC39A8 SLC6A14 ST8SIA6 TMEM212 TSPAN19

Column: 41598_2021_83595_MOESM1_ESM.xlsx-SARs_Clusters-Unnamed_2
Caption: of β-coronavirus were downloaded from the NCBI (https://www.ncbi.nlm.nih.gov/labs/virus/vssi/#/) including the reference genomes of MERS (NC_0**1**)  Supplementary Information 1
Genes (21): ABCA13 AGTR2 BCL2A1 CALCRL COL6A5 CXCL10 DNAH12 FAM216B FMO2 LRRK2 MMP13 MUC1 OVCH1 ROS1 RP1 SCN7A SLC6A14 SNTN TMEM212 TSPAN19 WIF1

Column: 41598_2021_83595_MOESM1_ESM.xlsx-MERs_Clusters-Unnamed_2
Caption: of β-coronavirus were downloaded from the NCBI (https://www.ncbi.nlm.nih.gov/labs/virus/vssi/#/) including the reference genomes of MERS (NC_0**1**)  Supplementary Information 1
Genes (32): ABCA13 ACADL AGTR2 CALCRL CDC20B CLEC12A CLEC6A COL6A5 CXCL10 DCSTAMP DNAAF6 DNAH12 FAM216B FMO2 IL18R1 IL33R LRRK2 MMP13 MUC1 OVCH1 ROS1 RP1 RTKN2 SCN7A SDR16C5 SLC39A8 SLC6A14 SNTN ST8SIA6 TMEM212 VNN2 WIF1

Column: 41598_2021_83595_MOESM1_ESM.xlsx-SAR-CoV-2_cluster-Unnamed_2; 41598_2021_83595_MOESM1_ESM.xlsx-SARS_cluster-Unnamed_2; 41598_2021_83595_MOESM1_ESM.xlsx-MERS_cluster-Unnamed_2
Caption: of β-coronavirus were downloaded from the NCBI (https://www.ncbi.nlm.nih.gov/labs/virus/vssi/#/) including the reference genomes of MERS (NC_0**1**)  Supplementary Information 1
Genes (14): ABCA13 AGTR2 CALCRL COL6A5 CXCL10 DNAH12 FMO2 LRRK2 MMP13 ROS1 RP1 SCN7A SLC6A14 TMEM212
